Paper: PMC3510497 (part 1 of 2)
Gene lists read by software from the paper's tables and supplementary files (Rummagene). Names were converted to human gene symbols, whatever the organism studied; row order is not kept.

Column: supp_gks888_nar-02158-v-2012-File012.xlsx-C42B_DHT-upregulated-ENSG
Caption: Supplementary Data
Genes (421): AADAT, ABCC1, ABCC4, ABHD2, ABHD3, ACAA1, ACOT9, ACSL3, ACSM3, ADAM9, ADAMTS1, ADPRM, AFF3, AGR2, ALDH1A3, ALG2, ANKH, ANKRD37, APLN, APPBP2, ARC, ARCN1, ARF4, ARMC12, ARSG, ASRGL1, ATAD2, ATP10A, ATP1A1, ATP8B2, AZGP1, B4GALT1, BBX, BEND4, BHLHA15, C1orf116, C1orf122, C1orf21, C2orf76, CADPS2, CALU, CAMKK2, CAPZB, CBLL1, CCDC141, CCN1, CDC42EP3, CDK2AP2, CDYL2, CEMIP2, CENPN, CHKA, CHPF, CHPF2, CHRNA2, CHST2, CHSY1, CLGN, CMC2, CNKSR2, COL23A1, CREB3L2, CREB3L4, CRELD2, CRISPLD2, CROT, CSGALNACT1, CTNNA2, CYP2U1, DERL3, DHCR24, DIPK2A, DLG2, DLX1, DLX2, DNAH5, DNAJB11, DNAJB9, DNAJC1, DNAJC10, DNAJC3, DNASE2B, DNM1L, DPP4, DUSP2, EAF2, ECI2, EDEM1, EFCAB12, EGFR, EIF2AK3, ELK4, ELL2, ELOVL2, ELOVL5, ELOVL7, EML1, ENDOD1, ENTPD7, EPN2, ERGIC2, ERLEC1, ERN1, ERO1A, ERRFI1, FADS1, FADS2, FAM110B, FAM13C, FAM174B, FAM177A1, FASN, FDFT1, FGD4, FHDC1, FICD, FKBP11, FKBP5, FRY, FYRD1, FZD5, G3BP2, GADD45G, GCNT1, GFPT1, GLRX, GLUD1, GLUD2, GMPPB, GNB4, GNMT, GNPNAT1, GPT2, GREB1, GRHL2, GRIN3A, GSPT1, GSR, GUCY1A1, HERC3, HERPUD1, HGD, HID1, HIPK2, HK2, HM13, HMGCR, HMGCS1, HOMER2, HS3ST1, HSP90B1, HSPA13, HSPA5, HYOU1, IDI1, IGF1, IGF1R, IGFBP3, IL20RA, IL6R, INTS10, IQGAP2, IRS2, ITGAV, JAM3, KCNMA1, KCNN2, KCTD3, KDELR2, KDM4B, KIF5C, KLF15, KLF5, KLK2, KLK3, KLK4, KRT18, KRT72, KRT73, KRT8, LAMC1, LCK, LCP1, LDLR, LDLRAD3, LDLRAD4, LIFR, LIMCH1, LIN7B, LMAN1, LONRF1, LPAR3, LPXN, LRCH1, LRIG1, LRRC59, LRRC8A, LRRFIP2, MAF, MAK, MALT1, MANF, MAP2K4, MAP3K5, MAP7D1, MAP9, MAPK6, MBOAT2, MCCC2, MDGA1, MEAF6, MERTK, MFSD2A, MGAT2, MICAL1, MLEC, MLPH, MNMIP1, MORF4L2, MPC2, MPZL1, MSMO1, MTMR9, MYBPC1, MYOF, NANS, NAT1, NCAPD3, NDFIP2, NDRG1, NEBL, NEDD4L, NFIB, NFKBIA, NHERF2, NKX3-1, NNMT, NPPC, NR4A1, NSMAF, NT5DC3, NXPE3, ODC1, OFD1, OTULIN, OTULINL, PACS1, PAK1IP1, PARVA, PCDH1, PDE9A, PDIA4, PDIA5, PDIA6, PDLIM5, PER1, PEX10, PGC, PGLYRP2, PGM2, PGM3, PHF8, PHLDB2, PIK3AP1, PLA2G4E, PLK2, PLPP1, PLPP5, PLPP6, PMEPA1, PMM2, PNKD, POLR3E, PPFIBP1, PPFIBP2, PPM1K, PPP1CB, PPP1R15B, PPP2CB, PRDX6, PREB, PRICKLE2, PRKAA2, PRKCA, PRKCH, PSD3, PTGER4, PTPN21, PTPRM, PTPRN2, PYGO1, RAB3B, RAB4A, RARB, RASA3, RASSF3, REXO5, RHOBTB2, RHOU, ROR1, RRBP1, RUNX1, SACS, SASH1, SAT1, SCAP, SEC11C, SEC23B, SEC24A, SEC24B, SEC24D, SEC61A1, SEC61B, SEC63, SELENOS, SEMA3C, SEMA6D, SERP1, SGK1, SGK3, SHROOM3, SIM2, SLC10A7, SLC15A2, SLC16A6, SLC1A5, SLC25A16, SLC25A33, SLC26A2, SLC2A1, SLC2A12, SLC33A1, SLC35F2, SLC38A2, SLC39A7, SLC41A1, SLC43A1, SLC45A3, SLC4A4, SMIM14, SMPD2, SMS, SNAI2, SNX25, SOCS2, SORD, SPATA13, SPDEF, SPOCK1, SPSB1, SPTB, SRP19, SRPRA, SRPRB, SSR1, SSR2, SSR3, ST6GAL1, ST6GALNAC1, STEAP4, STK17B, STK39, SURF4, SYVN1, TAOK3, TBC1D1, TBC1D4, TBC1D8, TENM1, TEX2, TFPI, TG, TGM2, THBS1, THSD7A, TIPARP, TM4SF1, TMCC3, TMED2, TMED7, TMED9, TMEM268, TMEM39A, TMEM79, TMEM87B, TMPRSS2, TMTC2, TNFAIP8, TNFRSF10B, TPD52, TPM1, TRAM1, TRIB2, TRIM3, TRIM36, TRPM2, TRPM8, TSC22D1, TSKU, TSPYL2, TTN, TUBA3D, UAP1, UBE2G1, UBE2J1, USP43, VCL, VEGFA, VGF, VLDLR, VMP1, WFS1, WIPI1, WWC1, ZBTB10, ZBTB16, ZBTB24, ZDHHC9, ZNF18, ZNF385B, ZNG1E

Column: supp_gks888_nar-02158-v-2012-File012.xlsx-C42B_DHT-upregulated-NAME
Caption: Supplementary Data
Genes (427): AADAT, ABCC1, ABCC4, ABHD2, ABHD3, ACAA1, ACACA, ACOT9, ACSL3, ACSM3, ADAM9, ADAMTS1, ADPRM, AFF3, AGR2, ALDH1A3, ALG2, ANKH, ANKRD37, APLN, APPBP2, ARC, ARCN1, ARF4, ARFGAP3, ARMC12, ARSG, ASRGL1, ATAD2, ATP10A, ATP1A1, ATP8B2, AZGP1, B4GALT1, BBX, BEND4, BHLHA15, C1orf116, C1orf122, C1orf21, C2orf76, CADPS2, CALU, CAMKK2, CAPZB, CBLL1, CCDC141, CCN1, CDC42EP3, CDK2AP2, CDYL2, CEMIP2, CENPN, CHKA, CHPF, CHPF2, CHRNA2, CHST2, CHSY1, CLGN, CMC2, CNKSR2, COL23A1, CREB3L2, CREB3L4, CRELD2, CRISPLD2, CROT, CSGALNACT1, CTNNA2, CYP2U1, DERL3, DHCR24, DIPK2A, DLG2, DLX1, DLX2, DNAH5, DNAJB11, DNAJB9, DNAJC1, DNAJC10, DNAJC3, DNASE2B, DNM1L, DPP4, DUSP2, EAF2, ECI2, EDEM1, EFCAB12, EGFR, EIF2AK3, ELK4, ELL2, ELOVL2, ELOVL5, ELOVL7, EML1, ENDOD1, ENTPD7, EPN2, ERGIC2, ERLEC1, ERN1, ERO1A, ERRFI1, FADS1, FADS2, FAM110B, FAM13C, FAM174B, FAM177A1, FASN, FDFT1, FGD4, FHDC1, FICD, FKBP11, FKBP5, FRY, FYRD1, FZD5, G3BP2, GADD45G, GCNT1, GFPT1, GLRX, GLUD1, GLUD2, GMPPB, GNB4, GNMT, GNPNAT1, GPT2, GREB1, GRHL2, GRIN3A, GSPT1, GSR, GUCY1A1, HERC3, HERPUD1, HGD, HID1, HIPK2, HK2, HM13, HMGCR, HMGCS1, HOMER2, HS3ST1, HSP90B1, HSPA13, HSPA5, HYOU1, IDI1, IGF1, IGF1R, IGFBP3, IL20RA, IL6R, INTS10, IQGAP2, IRS2, ITGAV, JAM3, KCNMA1, KCNN2, KCTD3, KDELR2, KDM4B, KIF5C, KLF15, KLF5, KLK2, KLK3, KLK4, KRT18, KRT72, KRT73, KRT8, LAMC1, LCK, LCP1, LDLR, LDLRAD3, LDLRAD4, LIFR, LIMCH1, LIN7B, LMAN1, LONRF1, LPAR3, LPXN, LRCH1, LRIG1, LRRC59, LRRC8A, LRRFIP2, MAF, MAK, MALT1, MANF, MAP2K4, MAP3K5, MAP7D1, MAP9, MAPK6, MBOAT2, MCCC2, MDGA1, MEAF6, MERTK, MFSD2A, MGAT2, MICAL1, MLEC, MLPH, MNMIP1, MORF4L2, MPC2, MPZL1, MSMO1, MTFP1, MTMR9, MYBPC1, MYOF, NANS, NAT1, NBL1, NCAPD3, NDFIP2, NDRG1, NEBL, NEDD4L, NFIB, NFKBIA, NHERF2, NKX3-1, NNMT, NPPC, NR4A1, NSMAF, NT5DC3, NXPE3, ODC1, OFD1, OTUD7B, OTULIN, OTULINL, PACS1, PAK1IP1, PARVA, PCDH1, PDE9A, PDIA4, PDIA5, PDIA6, PDLIM5, PER1, PEX10, PGC, PGLYRP2, PGM2, PGM3, PHF8, PIK3AP1, PLA2G4E, PLCXD2, PLK2, PLPP1, PLPP5, PLPP6, PMEPA1, PMM2, PNKD, POLR3E, PPFIBP1, PPFIBP2, PPM1K, PPP1CB, PPP1R15B, PPP2CB, PRAG1, PRDX6, PREB, PRICKLE2, PRKAA2, PRKCA, PRKCH, PSD3, PTGER4, PTPN21, PTPRM, PTPRN2, PYGO1, RAB3B, RAB4A, RARB, RASA3, RASSF3, RHOBTB2, RHOU, ROR1, RRBP1, RUNX1, SACS, SASH1, SAT1, SCAP, SEC11C, SEC23B, SEC24A, SEC24B, SEC24D, SEC61A1, SEC61B, SEC63, SELENOP, SELENOS, SEMA3C, SEMA6D, SERP1, SGK1, SGK3, SHROOM3, SIM2, SLC10A7, SLC15A2, SLC16A6, SLC1A5, SLC25A16, SLC25A33, SLC26A2, SLC2A1, SLC2A12, SLC33A1, SLC35F2, SLC38A2, SLC39A7, SLC41A1, SLC43A1, SLC45A3, SLC4A4, SMIM14, SMPD2, SMS, SNAI2, SNX25, SOCS2, SORD, SPATA13, SPDEF, SPOCK1, SPSB1, SPTB, SRP19, SRPRA, SRPRB, SSR1, SSR2, SSR3, ST6GAL1, ST6GALNAC1, STEAP4, STK17B, STK39, SURF4, SYVN1, TAOK3, TBC1D1, TBC1D4, TBC1D8, TENM1, TEX2, TFPI, TG, TGM2, THBS1, THSD7A, TICAM2, TIPARP, TM4SF1, TMCC3, TMED2, TMED9, TMEM268, TMEM39A, TMEM79, TMEM87B, TMPRSS2, TMTC2, TNFAIP8, TNFRSF10B, TPD52, TPM1, TRAM1, TRIB2, TRIM3, TRIM36, TRPM2, TRPM8, TSC22D1, TSKU, TSPYL2, TTN, TUBA3D, UAP1, UBE2G1, UBE2J1, USP43, VCL, VEGFA, VGF, VLDLR, VMP1, WFS1, WIPI1, WWC1, ZBTB10, ZBTB16, ZBTB24, ZDHHC9, ZNF18, ZNF385B, ZNG1A

Column: supp_gks888_nar-02158-v-2012-File012.xlsx-C42B_AI-upregulated-ENSG
Caption: Supplementary Data
Genes (822): A1BG, AADAT, ABCB6, ABCC6, ABHD11, ABHD8, ACBD7, ACSS1, ACTL6A, ACYP1, ADAMTS3, ADAMTS7, ADAMTSL3, ADCK2, ADCK5, ADCY7, ADGRB1, ADGRB2, ADM2, ADORA2A, AGER, AGRN, ALDH4A1, ALKBH4, ALS2CL, ALYREF, AMDHD2, AMH, ANAPC11, ANAPC2, ANKDD1A, ANKRD29, ANKRD9, ANO7, ANTKMT, AP1S1, AP4M1, APC2, APOBEC3B, AQP3, ARAP3, ARHGAP11A, ARHGAP31, ARHGEF26, ARHGEF3, ARHGEF39, ARHGEF5, ARL4C, ARPC1B, ARSA, ASCL2, ASF1B, ASIC1, ATAD3A, ATAD3B, ATG4D, ATG9B, ATP10A, ATP1A3, ATP2A3, ATP8B2, AURKA, AURKB, AZGP1, B3GLCT, B4GALNT1, BCAT1, BCL11B, BHLHA15, BHLHE41, BIK, BIRC5, BMAL2, BMP6, BMP7, BMP8B, BOK, BRCA2, BRI3, BTG1, BUD23, C19orf25, C1QL4, C20orf144, C8orf82, C9orf40, CA13, CABP4, CACNB1, CADPS2, CAPN2, CARD10, CASKIN2, CAVIN1, CBARP, CBLN2, CBR1, CCDC107, CCDC124, CCDC136, CCDC85A, CCDC88B, CCNB1, CD82, CDC20, CDC42EP1, CDC45, CDC6, CDCA2, CDCA3, CDCA4, CDCA5, CDCA8, CDH15, CDH3, CDK18, CDK2, CDKN1C, CDKN2C, CDR2L, CEBPD, CELSR1, CENPA, CENPM, CEP55, CERCAM, CFAP92, CFD, CHEK2, CHRM1, CHRNA7, CHST2, CHTF18, CIB2, CKS2, CLDN3, CNNM1, CNTNAP4, COCH, COL12A1, COL26A1, COL4A2, COL5A1, COL9A3, COLGALT1, COMMD4, COMT, COMTD1, CORO1A, CPAMD8, CPAP, CPSF4, CPT1C, CRACR2B, CRELD2, CRIP2, CSF1, CSGALNACT1, CSK, CSKMT, CSNK1E, CTBP2, CTSC, CXCL12, CYB561, CYP1A1, CYP1A2, CYP2W1, CYP51A1, DAAM2, DBF4B, DCHS1, DDIT4L, DDX39A, DEF6, DEGS1, DEGS2, DENND2D, DEPDC1B, DEPTOR, DERL3, DGCR6L, DGKZ, DHRS3, DHX58, DISP2, DLGAP5, DLL3, DLX1, DLX3, DNAJB6, DNAJC22, DNAJC9, DNMT3B, DNPH1, DOC2A, DPP4, DSCC1, DSN1, DTX2, DUSP2, DUSP9, DYNC2I2, DZIP1, E2F1, E2F2, E2F7, E2F8, EBP, ECE2, ECSIT, ECT2, EFCC1, EFHD1, EFNA5, EFS, EGFR, ELF5, EME1, ENDOG, ENHO, ENO1, ENTPD2, EPAS1, EPHB4, EPHB6, EPHX1, EPHX4, EPOR, ESPL1, ESPN, ESRRA, ESYT3, ETFB, ETNK2, EYA2, F12, FADS2, FADS3, FAM110B, FAM174B, FAM50B, FANCG, FASTK, FBLIM1, FBLN1, FBLN2, FCHSD1, FDPS, FDXR, FEN1, FEV, FGD3, FGFR2, FGFR3, FKBP2, FLT4, FMC1, FOXM1, FOXQ1, FOXRED2, FRMD4A, FRMD8, FSTL1, FTH1, FUCA2, FUOM, FZD1, FZD2, FZD4, FZD9, GABRE, GAD1, GADD45B, GADD45G, GAL, GALC, GALK1, GAPDH, GAS2L1, GCHFR, GDPD5, GGH, GGT1, GHDC, GMPR, GNB4, GNL1, GNMT, GOLIM4, GPC6, GPR153, GPR156, GPRC5C, GPRIN2, GPSM2, GPT, GRIN2C, GRIN3A, GSAP, GSC, GSN, GTF3A, GTSE1, GUCY1B1, H2AX, H2AZ1, HASPIN, HDHD5, HENMT1, HES1, HES2, HES4, HFE, HJURP, HLX, HMCES, HMGB1, HMGCS2, HMGN2, HMOX1, HOMER3, HOXA11, HOXA13, HOXC12, HOXC13, HOXC9, HSD17B14, HSPB1, HTRA1, HYLS1, ICAM1, ICAM3, ICAM5, ID1, IDH2, IFI27L1, IFI27L2, IGF2BP3, IGFBP2, IGFLR1, IL1R1, ILDR1, IMPDH1, INHBB, INSIG1, IQGAP2, IQGAP3, IRF7, IRS1, IRX4, ISG15, ISL2, ISOC2, ISYNA1, ITGB2, ITGB4, ITGB5, ITPKA, ITPR3, ITPRIPL2, JADE2, JOSD2, KALRN, KANK2, KANK3, KATNAL1, KAZALD1, KCNK1, KCNK5, KCNK6, KCNQ2, KCNQ5, KCTD17, KDELR3, KIAA2013, KIF18B, KIF20A, KIF24, KIF2C, KIRREL1, KLF4, KLF7, KLHL17, KLHL22, KLHL35, KLK2, KLK3, KLK4, KLRG2, KNL1, KPNA2, KREMEN2, KRT10, KRT80, L1CAM, L3HYPDH, LAGE3, LAMB1, LAMC3, LAMTOR4, LARGE2, LATS2, LCN12, LDHB, LDOC1, LFNG, LHX6, LHX9, LIMD2, LIME1, LIN7A, LIPE, LMNB1, LMO4, LNX1, LNX2, LONRF3, LOXL1, LOXL2, LRATD1, LRRC26, LRRC45, LRRC46, LRRC75B, LRRN2, LRWD1, LSM7, LTBP1, LY6E, LYPLA2, LYSMD4, MAGEA1, MAMLD1, MAP2K6, MAP3K11, MAP3K6, MAPK11, MAPK12, MAPK13, MAPK15, MAPK8IP2, MATN2, MBLAC1, MCM2, MCM3, MCM4, MCM5, MCM7, MDK, MED12L, MEGF6, MELK, MELTF, MESP2, MEST, METTL27, MFHAS1, MFSD2A, MIIP, MIS18A, MLKL, MMP15, MPC2, MRGBP, MRI1, MRPL57, MTIF3, MTSS2, MUC1, MUC4, MUC6, MVB12A, MXD3, MXRA8, MYBL2, MYDGF, MYLK, MYRF, MZB1, NCAPD2, NCAPG2, NCAPH2, NCEH1, NDUFA6, NDUFB2, NDUFB8, NDUFS7, NECTIN1, NECTIN3, NEK2, NELFB, NES, NGEF, NHLRC1, NHS, NIBAN1, NINL, NKD2, NLGN4X, NNT, NOSIP, NOTCH3, NPM3, NPTX2, NR1H3, NR2F1, NR4A1, NRM, NSUN5, NTN3, NUDT22, OAF, OAS3, OAT, OIP5, OSBPL7, OSR2, OVOL1, OXLD1, PABPC1L, PAGE1, PANX2, PAOX, PAQR4, PAQR7, PARP14, PAX1, PBK, PCDH1, PCDH7, PCLAF, PCOLCE, PCP2, PCSK7, PCYT2, PDGFA, PDGFRB, PDIA4, PDIA5, PDLIM2, PDZD7, PDZK1IP1, PFKP, PGBD5, PHF11, PHF19, PHLDA2, PIF1, PIK3AP1, PIM3, PIMREG, PKMYT1, PKN3, PLAGL1, PLEK2, PLEKHF1, PLEKHG4, PLEKHJ1, PLIN3, PLK1, PLOD3, PLPP1, PLPPR1, PLXDC1, PLXNA2, PLXNB3, PLXND1, PNMA1, PNMA3, PNPLA3, PNPLA7, POLD1, POLR1D, POLR2F, POLR2L, POLRMT, POMP, PPIC, PPIH, PPP1R16A, PPP1R35, PRADC1, PRAME, PREX1, PRIM2, PRPH, PRR11, PSMC3IP, PSRC1, PTGS1, PTK6, PTS, PXYLP1, PYGL, QRICH2, RAB20, RAB31, RAB37, RAB3D, RAB3IL1, RAB6B, RABAC1, RAC3, RACGAP1, RAD51, RAD54L, RAD9A, RAMP1, RANGAP1, RAP2B, RARG, RASAL3, RBP5, RBPMS2, RCC1, RCN3, RECQL4, REEP2, REEP4, RELT, REX1BD, REXO2, RFC2, RFC3, RFC4, RFX2, RGL3, RHOBTB1, RNASEH2A, RNH1, RPP25, RRM2, RTKN2, RTN4R, S100A13, S1PR3, SACK1D, SACK1F, SAGE1, SAP18, SAPCD2, SCARA3, SCRN1, SCRN2, SDC1, SDF2L1, SELENOO, SERPINH1, SGK1, SH2B2, SH3BP1, SH3PXD2A, SHCBP1, SHKBP1, SIDT2, SIPA1, SIVA1, SIX1, SKA3, SLC10A3, SLC11A1, SLC12A9, SLC13A3, SLC16A3, SLC16A8, SLC1A5, SLC25A19, SLC25A43, SLC27A5, SLC29A1, SLC2A5, SLC2A6, SLC34A3, SLC36A1, SLC39A3, SLC39A8, SLC43A1, SLC44A4, SLC45A1, SLC4A2, SLC51A, SLC67A1, SLC7A1, SLC7A5, SLCO3A1, SLPI, SMAD6, SMAGP, SMO, SNRPA1, SNRPE, SNRPG, SORD, SOX11, SP6, SPC24, SPC25, SPCS2, SPECC1L, SPEG, SPHK1, SPTBN5, SRRM3, SSNA1, SSTR5, ST14, ST6GALNAC1, STAG1, STARD13, STAT5A, STEAP3, STOM, STPG3, STRIP2, SUSD1, SUSD2, SUSD5, SYNE3, SYNM, SYT17, TACR2, TACSTD2, TAGLN, TBC1D10A, TCEA3, TCF19, TCF4, TECPR1, TEDC1, TEDC2, TENM1, TERT, TFEB, TFR2, TGM2, THBS1, THBS4, THOC3, TIAM1, TICRR, TIMP2, TJAP1, TJP3, TK1, TLL2, TM4SF1, TMC6, TMEM106C, TMEM160, TMEM243, TMEM37, TMTC1, TNC, TNFAIP2, TNFRSF14, TNFRSF18, TNK2, TNNT1, TNS1, TNS2, TOMM5, TOR2A, TP53I13, TP53I3, TPM2, TRABD, TRAF5, TRAPPC5, TRERF1, TRIB2, TRIM2, TRIM46, TRIM7, TRIOBP, TRMT2A, TROAP, TRPM8, TRPT1, TRPV3, TRPV6, TSPAN4, TSPO, TSPOAP1, TSSC4, TST, TUBA8, TUBB6, TUBGCP6, TYMP, TYRO3, UAP1, UBE2C, UBE2S, UFM1, UFSP1, UNC5A, UQCC3, VEGFB, VGF, VRK3, WDR18, WDR62, WDR83, WNT4, WNT5A, WNT7B, WRAP53, WT1, XKR6, XRCC3, YDJC, ZC3HAV1L, ZDHHC20, ZDHHC8, ZFP36L2, ZGLP1, ZIC5, ZNF703, ZNRD2, ZP3, ZWINT

Column: supp_gks888_nar-02158-v-2012-File012.xlsx-C42B_AI-upregulated-NAME
Caption: Supplementary Data
Genes (823): A1BG, AADAT, ABCB6, ABCC6, ABHD11, ABHD8, ACBD7, ACSS1, ACTL6A, ACYP1, ADAMTS3, ADAMTS7, ADAMTSL3, ADCK2, ADCK5, ADCY7, ADGRB1, ADGRB2, ADM2, ADORA2A, AGER, AGRN, ALDH4A1, ALKBH4, ALS2CL, ALYREF, AMDHD2, AMH, ANAPC11, ANAPC2, ANKDD1A, ANKRD29, ANKRD9, ANO7, ANTKMT, AP1S1, AP4M1, APC2, APOBEC3B, AQP3, ARAP3, ARHGAP11A, ARHGAP31, ARHGEF26, ARHGEF3, ARHGEF39, ARHGEF5, ARL4C, ARPC1B, ARSA, ASCL2, ASF1B, ASIC1, ATAD3A, ATAD3B, ATG4D, ATG9B, ATP10A, ATP1A3, ATP2A3, ATP8B2, AURKA, AURKB, AZGP1, B3GLCT, B4GALNT1, BAHCC1, BCAT1, BCL11B, BHLHA15, BHLHE41, BIK, BIRC5, BMAL2, BMP6, BMP7, BMP8B, BOK, BRCA2, BRI3, BTG1, BUD23, C19orf25, C1QL4, C20orf144, C9orf40, CA13, CABP4, CACNB1, CADPS2, CAPN2, CARD10, CASKIN2, CAVIN1, CBARP, CBLN2, CBR1, CCDC107, CCDC124, CCDC136, CCDC85A, CCDC88B, CCNB1, CD82, CDC20, CDC42EP1, CDC45, CDC6, CDCA2, CDCA3, CDCA4, CDCA5, CDCA8, CDH15, CDH3, CDK18, CDK2, CDKN1C, CDKN2C, CDR2L, CEBPD, CELSR1, CENPA, CENPM, CEP55, CERCAM, CFAP92, CFD, CHEK2, CHRM1, CHRNA7, CHST2, CHTF18, CIB2, CKS2, CLDN3, CNNM1, CNTNAP4, COCH, COL12A1, COL26A1, COL4A2, COL5A1, COL9A3, COLGALT1, COMMD4, COMT, COMTD1, CORO1A, CPAMD8, CPAP, CPSF4, CPT1C, CRACR2B, CRELD2, CRIP2, CSF1, CSGALNACT1, CSK, CSKMT, CSNK1E, CTBP2, CTSC, CXCL12, CYB561, CYP1A1, CYP1A2, CYP2W1, CYP51A1, DAAM2, DBF4B, DCHS1, DDIT4L, DDX39A, DEF6, DEGS1, DEGS2, DENND2D, DEPDC1B, DEPTOR, DERL3, DGCR6L, DGKZ, DHRS3, DHX58, DISP2, DLGAP5, DLL3, DLX1, DLX3, DNAJB6, DNAJC22, DNAJC9, DNMT3B, DNPH1, DOC2A, DPP4, DSCC1, DSN1, DTX2, DUSP2, DUSP9, DYNC2I2, DZIP1, E2F1, E2F2, E2F7, E2F8, EBP, ECE2, ECSIT, ECT2, EFCC1, EFHD1, EFNA5, EFS, EGFR, ELF5, EME1, ENDOG, ENHO, ENO1, ENTPD2, EPAS1, EPHB4, EPHB6, EPHX1, EPHX4, EPOR, ESPL1, ESPN, ESRRA, ESYT3, ETFB, ETNK2, EYA2, F12, FADS2, FADS3, FAM110B, FAM174B, FAM50B, FANCG, FASTK, FBLIM1, FBLN1, FBLN2, FCGBP, FCHSD1, FDPS, FDXR, FEN1, FEV, FGD3, FGFR2, FGFR3, FKBP2, FLT4, FOXM1, FOXQ1, FOXRED2, FRMD4A, FRMD8, FSTL1, FTH1, FUCA2, FUOM, FZD1, FZD2, FZD4, FZD9, GABRE, GAD1, GADD45B, GADD45G, GAL, GALC, GALK1, GAPDH, GAS2L1, GCHFR, GDPD5, GGH, GGT1, GHDC, GMPR, GNB4, GNL1, GNMT, GOLIM4, GPC6, GPR153, GPR156, GPRC5C, GPRIN2, GPSM2, GPT, GRIN2C, GRIN3A, GSAP, GSC, GSN, GTF3A, GTSE1, GUCY1B1, H2AJ, H2AX, H2AZ1, HASPIN, HDHD5, HENMT1, HES1, HES2, HES4, HFE, HJURP, HLX, HMCES, HMGB1, HMGCS2, HMGN2, HMOX1, HOMER3, HOXA11, HOXA13, HOXB7, HOXC12, HOXC13, HOXC9, HSD17B14, HSPB1, HTRA1, HYLS1, ICAM1, ICAM3, ICAM5, ID1, IDH2, IFI27L1, IFI27L2, IGF2BP3, IGFBP2, IGFLR1, IL1R1, ILDR1, IMPDH1, INHBB, INSIG1, IQGAP2, IQGAP3, IRF7, IRS1, IRX4, ISG15, ISL2, ISOC2, ISYNA1, ITGB2, ITGB4, ITGB5, ITPKA, ITPR3, ITPRIPL2, JADE2, JOSD2, KALRN, KANK2, KANK3, KATNAL1, KAZALD1, KCNK1, KCNK5, KCNK6, KCNQ2, KCNQ5, KCTD17, KDELR3, KIAA2013, KIF18B, KIF20A, KIF24, KIF2C, KIFC1, KIRREL1, KLF4, KLF7, KLHL17, KLHL35, KLK2, KLK3, KLK4, KLRG2, KNL1, KPNA2, KREMEN2, KRT10, KRT80, L1CAM, L3HYPDH, LAGE3, LAMB1, LAMC3, LAMTOR4, LARGE2, LATS2, LCN12, LDHB, LDOC1, LFNG, LHX6, LHX9, LIMD2, LIME1, LIN7A, LIPE, LMNB1, LMO4, LNX1, LNX2, LONRF3, LOXL1, LOXL2, LRATD1, LRRC26, LRRC45, LRRC46, LRRC75B, LRRN2, LRWD1, LSM7, LTBP1, LY6E, LYPLA2, LYSMD4, MAGEA1, MAGIX, MAMLD1, MAP2K6, MAP3K11, MAP3K6, MAPK11, MAPK12, MAPK13, MAPK15, MAPK8IP2, MATN2, MCM2, MCM3, MCM4, MCM5, MCM7, MDK, MED12L, MEGF6, MELK, MELTF, MESP2, MEST, METTL27, MFHAS1, MFSD2A, MIIP, MIS18A, MLKL, MMP15, MPC2, MRGBP, MRI1, MRPL57, MTIF3, MTSS2, MUC1, MUC4, MUC6, MVB12A, MXD3, MXRA8, MYBL2, MYDGF, MYLK, MYRF, NBL1, NCAPD2, NCAPG2, NCAPH2, NCEH1, NDUFA11, NDUFA6, NDUFB2, NDUFB8, NDUFS7, NECTIN1, NECTIN3, NEK2, NELFB, NES, NGEF, NHLRC1, NHS, NIBAN1, NINL, NKD2, NLGN4X, NNT, NOSIP, NOTCH3, NPM3, NPTX2, NR1H3, NR2F1, NR4A1, NRM, NSUN5, NTN3, NUDT22, OAF, OAS3, OAT, OIP5, OSBPL7, OSR2, OVOL1, OXLD1, PABPC1L, PAGE1, PANX2, PAOX, PAQR4, PAQR7, PARP14, PAX1, PBK, PCDH1, PCDH7, PCLAF, PCOLCE, PCP2, PCSK7, PCYT2, PDGFA, PDGFRB, PDIA4, PDIA5, PDLIM2, PDZD7, PDZK1IP1, PFKP, PGBD5, PHF11, PHF19, PHLDA2, PIF1, PIK3AP1, PIM3, PIMREG, PKMYT1, PKN3, PLAGL1, PLEK2, PLEKHF1, PLEKHG4, PLEKHJ1, PLIN3, PLK1, PLOD3, PLPP1, PLXDC1, PLXNA2, PLXNB3, PLXND1, PNMA1, PNMA3, PNPLA3, PNPLA7, POLD1, POLR1D, POLR2F, POLR2L, POLRMT, POMP, PPIC, PPIH, PPP1R16A, PPP1R35, PRADC1, PRAME, PREX1, PRIM2, PRPH, PRR11, PSMC3IP, PSRC1, PTGS1, PTK6, PTS, PXYLP1, PYGL, QRICH2, RAB20, RAB31, RAB37, RAB3D, RAB3IL1, RAB6B, RABAC1, RAC3, RACGAP1, RAD51, RAD54L, RAD9A, RAMP1, RANGAP1, RAP2B, RARG, RASAL3, RBP5, RBPMS2, RCN3, RECQL4, REEP2, REEP4, RELT, REX1BD, REXO2, RFC2, RFC3, RFC4, RFX2, RGL3, RHOBTB1, RNASEH2A, RNH1, RPP25, RRM2, RTKN2, RTN4R, S100A13, S1PR3, SACK1D, SACK1F, SAGE1, SAP18, SAPCD2, SCARA3, SCARF2, SCO2, SCRN1, SCRN2, SDC1, SDF2L1, SELENOO, SERPINH1, SGK1, SH2B2, SH3BP1, SH3PXD2A, SHCBP1, SHKBP1, SIDT2, SIPA1, SIVA1, SIX1, SKA3, SLC10A3, SLC11A1, SLC12A9, SLC13A3, SLC16A3, SLC16A8, SLC1A5, SLC25A19, SLC25A43, SLC27A5, SLC29A1, SLC2A5, SLC2A6, SLC34A3, SLC36A1, SLC39A3, SLC39A8, SLC43A1, SLC44A4, SLC45A1, SLC4A2, SLC51A, SLC67A1, SLC7A1, SLC7A5, SLCO3A1, SLPI, SMAD6, SMO, SNRPA1, SNRPE, SNRPG, SOHLH2, SORD, SOX11, SP6, SPC24, SPC25, SPCS2, SPECC1L, SPEG, SPHK1, SPTBN5, SSNA1, SSTR5, ST14, ST6GALNAC1, STAG1, STARD13, STAT5A, STEAP3, STOM, STRIP2, SUSD1, SUSD2, SUSD5, SYNE3, SYNM, SYT17, TACR2, TACSTD2, TAGLN, TBC1D10A, TCEA3, TCF19, TCF4, TECPR1, TEDC1, TEDC2, TENM1, TERT, TFEB, TFR2, TGM2, THBS1, THBS4, THOC3, TIAM1, TICRR, TIMP2, TJAP1, TJP3, TK1, TLL2, TM4SF1, TMC6, TMEM106C, TMEM160, TMEM243, TMEM37, TMTC1, TNC, TNFAIP2, TNFRSF14, TNFRSF18, TNK2, TNNT1, TNS1, TNS2, TOMM5, TOR2A, TP53I13, TP53I3, TPM2, TRABD, TRAF5, TRAPPC5, TRERF1, TRIB2, TRIM2, TRIM46, TRIM7, TRIOBP, TRMT2A, TROAP, TRPM8, TRPT1, TRPV3, TRPV6, TSPAN4, TSPO, TSPOAP1, TSSC4, TST, TUBA8, TUBB6, TUBGCP6, TYMP, TYRO3, UAP1, UBE2C, UBE2S, UFM1, UFSP1, UHRF1, UNC5A, UQCC3, VEGFB, VGF, VRK3, WDR18, WDR62, WDR83, WNT4, WNT5A, WNT7B, WRAP53, WT1, XKR6, XRCC3, YDJC, ZC3HAV1L, ZDHHC20, ZDHHC8, ZFP36L2, ZIC5, ZNF703, ZNRD2, ZP3, ZWINT
